Paper: PMC5940770 (part 47 of 49)
Gene lists read by software from the paper's tables and supplementary files (Rummagene). Names were converted to human gene symbols, whatever the organism studied; row order is not kept.

Column: 41598_2018_25357_MOESM4_ESM.xlsx-Pathway_database-Unnamed_1351
Caption: we queried the induced DE genes in the MSigDB database32. Nine of the top 1**5**  Supplementary table 5
Genes (8): SOD2 PCSK7 SLC16A1 VAPA PABPC1 UPF2 TM4SF5 RYK

Column: 41598_2018_25357_MOESM4_ESM.xlsx-Pathway_database-Unnamed_1352
Caption: we queried the induced DE genes in the MSigDB database32. Nine of the top 1**5**  Supplementary table 5
Genes (8): TM7SF2 PDGFRA VAPB PABPC4 SLC16A10 SOX12 S100A11 USF1

Column: 41598_2018_25357_MOESM4_ESM.xlsx-Pathway_database-Unnamed_1353
Caption: we queried the induced DE genes in the MSigDB database32. Nine of the top 1**5**  Supplementary table 5
Genes (8): PACSIN2 PDPK1 SOX18 VCL TM9SF2 SLC16A2 S100A6 USP18

Column: 41598_2018_25357_MOESM4_ESM.xlsx-Pathway_database-Unnamed_1354
Caption: we queried the induced DE genes in the MSigDB database32. Nine of the top 1**5**  Supplementary table 5
Genes (8): PDPN VCP USP37 SLC16A3 PACSIN3 TMBIM6 S1PR1 SOX21

Column: 41598_2018_25357_MOESM4_ESM.xlsx-Pathway_database-Unnamed_1355
Caption: we queried the induced DE genes in the MSigDB database32. Nine of the top 1**5**  Supplementary table 5
Genes (8): USP4 VDAC1 PAFAH1B1 SLC16A4 PDYN TMEM11 S1PR2 SOX30

Column: 41598_2018_25357_MOESM4_ESM.xlsx-Pathway_database-Unnamed_1356
Caption: we queried the induced DE genes in the MSigDB database32. Nine of the top 1**5**  Supplementary table 5
Genes (8): SOX5 TMEM47 PAFAH1B2 PDZD2 SLC16A5 S1PR3 VDAC2 USP44

Column: 41598_2018_25357_MOESM4_ESM.xlsx-Pathway_database-Unnamed_1357
Caption: we queried the induced DE genes in the MSigDB database32. Nine of the top 1**5**  Supplementary table 5
Genes (8): PAIP1 SP1 VDAC3 NHERF4 S1PR4 USP7 RXYLT1 SLC16A6

Column: 41598_2018_25357_MOESM4_ESM.xlsx-Pathway_database-Unnamed_1358
Caption: we queried the induced DE genes in the MSigDB database32. Nine of the top 1**5**  Supplementary table 5
Genes (8): SLC16A7 SAG UTP11 PECAM1 TMEM50B SP100 VHL PAIP2

Column: 41598_2018_25357_MOESM4_ESM.xlsx-Pathway_database-Unnamed_1359
Caption: we queried the induced DE genes in the MSigDB database32. Nine of the top 1**5**  Supplementary table 5
Genes (8): PAK1 UTP18 SCAP SP2 TMEM8B SLC16A8 PEX1 VOPP1

Column: 41598_2018_25357_MOESM4_ESM.xlsx-Pathway_database-Unnamed_1360
Caption: we queried the induced DE genes in the MSigDB database32. Nine of the top 1**5**  Supplementary table 5
Genes (8): PAK4 SLC17A1 SCG2 TMPRSS11D SP3 VPS26A UTP20 PEX11A

Column: 41598_2018_25357_MOESM4_ESM.xlsx-Pathway_database-Unnamed_1361
Caption: we queried the induced DE genes in the MSigDB database32. Nine of the top 1**5**  Supplementary table 5
Genes (8): SCTR VPS26B SLC17A2 UTP3 PALM PEX12 SP4 TMPRSS11E

Column: 41598_2018_25357_MOESM4_ESM.xlsx-Pathway_database-Unnamed_1362
Caption: we queried the induced DE genes in the MSigDB database32. Nine of the top 1**5**  Supplementary table 5
Genes (7): PEX13 TMPRSS2 SLC17A3 SECTM1 PAM VPS28 UXT

Column: 41598_2018_25357_MOESM4_ESM.xlsx-Pathway_database-Unnamed_1363
Caption: we queried the induced DE genes in the MSigDB database32. Nine of the top 1**5**  Supplementary table 5
Genes (8): PAPOLA SELENOS SPI1 PEX14 TNFRSF10C SLC17A4 VCP VPS29

Column: 41598_2018_25357_MOESM4_ESM.xlsx-Pathway_database-Unnamed_1364
Caption: we queried the induced DE genes in the MSigDB database32. Nine of the top 1**5**  Supplementary table 5
Genes (8): VCX PARG SLC17A5 TNFRSF13B VPS35 PEX16 SPIB SERGEF

Column: 41598_2018_25357_MOESM4_ESM.xlsx-Pathway_database-Unnamed_1365
Caption: we queried the induced DE genes in the MSigDB database32. Nine of the top 1**5**  Supplementary table 5
Genes (8): TNFRSF17 SPO11 VPS45 SLC17A7 SERPINB9 VCX3A PEX19 PRKN

Column: 41598_2018_25357_MOESM4_ESM.xlsx-Pathway_database-Unnamed_1366
Caption: we queried the induced DE genes in the MSigDB database32. Nine of the top 1**5**  Supplementary table 5
Genes (8): VPS4A SFN TNFRSF1A SPOP SLC18A2 VCX3B PEX2 PARK7

Column: 41598_2018_25357_MOESM4_ESM.xlsx-Pathway_database-Unnamed_1367
Caption: we queried the induced DE genes in the MSigDB database32. Nine of the top 1**5**  Supplementary table 5
Genes (8): VHL SFRP1 PARN VPS4B SLC18A3 TNFRSF25 SPRR1A PEX3

Column: 41598_2018_25357_MOESM4_ESM.xlsx-Pathway_database-Unnamed_1368
Caption: we queried the induced DE genes in the MSigDB database32. Nine of the top 1**5**  Supplementary table 5
Genes (8): PGM5 PC SFRP4 TNFRSF4 SLC19A1 VWF SPRR1B VPS72

Column: 41598_2018_25357_MOESM4_ESM.xlsx-Pathway_database-Unnamed_1369
Caption: we queried the induced DE genes in the MSigDB database32. Nine of the top 1**5**  Supplementary table 5
Genes (8): WBP11 SFRP5 SLC1A1 PCBP3 SQSTM1 TNFRSF9 WBP2NL PGRMC1

Column: 41598_2018_25357_MOESM4_ESM.xlsx-Pathway_database-Unnamed_1370
Caption: we queried the induced DE genes in the MSigDB database32. Nine of the top 1**5**  Supplementary table 5
Genes (7): SLC1A4 PCCB SGK2 PGRMC2 TNFSF10 SRCAP WDFY1

Column: 41598_2018_25357_MOESM4_ESM.xlsx-Pathway_database-Unnamed_1371
Caption: we queried the induced DE genes in the MSigDB database32. Nine of the top 1**5**  Supplementary table 5
Genes (8): SGSM3 TNFSF12 SREBF1 PCGF5 PHB1 WDHD1 SLC1A5 WIPI1

Column: 41598_2018_25357_MOESM4_ESM.xlsx-Pathway_database-Unnamed_1372
Caption: we queried the induced DE genes in the MSigDB database32. Nine of the top 1**5**  Supplementary table 5
Genes (8): SREBF2 TNFSF15 PCK2 SH2B2 SLC1A6 PHB2 WDR3 XIAP

Column: 41598_2018_25357_MOESM4_ESM.xlsx-Pathway_database-Unnamed_1373
Caption: we queried the induced DE genes in the MSigDB database32. Nine of the top 1**5**  Supplementary table 5
Genes (8): SH2D2A XRCC4 WDR33 PHEX PCM1 SRP72 SLC20A1 TNFSF4

Column: 41598_2018_25357_MOESM4_ESM.xlsx-Pathway_database-Unnamed_1374
Caption: we queried the induced DE genes in the MSigDB database32. Nine of the top 1**5**  Supplementary table 5
Genes (8): WDR4 YIF1A PCMT1 PI4K2A SH2D3A TNFSF8 SRPK1 SLC20A2

Column: 41598_2018_25357_MOESM4_ESM.xlsx-Pathway_database-Unnamed_1375
Caption: we queried the induced DE genes in the MSigDB database32. Nine of the top 1**5**  Supplementary table 5
Genes (8): PCP4 YIPF1 PICALM SRPK2 SH2D3C TPBG SLC22A1 WEE1

Column: 41598_2018_25357_MOESM4_ESM.xlsx-Pathway_database-Unnamed_1376
Caption: we queried the induced DE genes in the MSigDB database32. Nine of the top 1**5**  Supplementary table 5
Genes (8): GET1 PCSK2 TPO YIPF2 SLC22A11 SH3BP2 PICK1 SRRM1

Column: 41598_2018_25357_MOESM4_ESM.xlsx-Pathway_database-Unnamed_1377
Caption: we queried the induced DE genes in the MSigDB database32. Nine of the top 1**5**  Supplementary table 5
Genes (8): SLC22A12 SH3BP5 YIPF3 PCSK5 SRSF1 WRN TPSG1 PIGA

Column: 41598_2018_25357_MOESM4_ESM.xlsx-Pathway_database-Unnamed_1378
Caption: we queried the induced DE genes in the MSigDB database32. Nine of the top 1**5**  Supplementary table 5
Genes (8): SLC22A13 WRNIP1 PCSK7 YIPF4 TRAK2 PIGB SH3GL1 SRSF10

Column: 41598_2018_25357_MOESM4_ESM.xlsx-Pathway_database-Unnamed_1379
Caption: we queried the induced DE genes in the MSigDB database32. Nine of the top 1**5**  Supplementary table 5
Genes (8): TRAT1 SH3GL2 PIGC PCYT1B SRSF11 YIPF6 WTAP SLC22A14

Column: 41598_2018_25357_MOESM4_ESM.xlsx-Pathway_database-Unnamed_1380
Caption: we queried the induced DE genes in the MSigDB database32. Nine of the top 1**5**  Supplementary table 5
Genes (8): SRSF12 SH3GL3 YKT6 TREH XPA PDCD4 SLC22A16 PIGF

Column: 41598_2018_25357_MOESM4_ESM.xlsx-Pathway_database-Unnamed_1381
Caption: we queried the induced DE genes in the MSigDB database32. Nine of the top 1**5**  Supplementary table 5
Genes (8): TRHDE SHB YWHAB XPO1 SLC67A1 PDCD6 SRSF2 PIGK

Column: 41598_2018_25357_MOESM4_ESM.xlsx-Pathway_database-Unnamed_1382
Caption: we queried the induced DE genes in the MSigDB database32. Nine of the top 1**5**  Supplementary table 5
Genes (8): SRSF4 PDCD6IP ZFP36 SLC22A2 SHC1 XPO7 PIGO TRHR

Column: 41598_2018_25357_MOESM4_ESM.xlsx-Pathway_database-Unnamed_1383
Caption: we queried the induced DE genes in the MSigDB database32. Nine of the top 1**5**  Supplementary table 5
Genes (8): ZFYVE1 PDCL SLC22A3 TRIM27 SRSF5 SHC3 PIGR XRCC4

Column: 41598_2018_25357_MOESM4_ESM.xlsx-Pathway_database-Unnamed_1384
Caption: we queried the induced DE genes in the MSigDB database32. Nine of the top 1**5**  Supplementary table 5
Genes (8): SLC22A4 ZW10 PIGS SHH SRSF6 TRIP6 PDCL3 XRCC5

Column: 41598_2018_25357_MOESM4_ESM.xlsx-Pathway_database-Unnamed_1385
Caption: we queried the induced DE genes in the MSigDB database32. Nine of the top 1**5**  Supplementary table 5
Genes (7): TRO XRCC6 PDE9A SHISA5 PIGT SLC22A6 SRSF7

Column: 41598_2018_25357_MOESM4_ESM.xlsx-Pathway_database-Unnamed_1386
Caption: we queried the induced DE genes in the MSigDB database32. Nine of the top 1**5**  Supplementary table 5
Genes (7): SRSF9 SIAH2 TRPA1 XRN2 SLC22A7 PDF PIGU

Column: 41598_2018_25357_MOESM4_ESM.xlsx-Pathway_database-Unnamed_1387
Caption: we queried the induced DE genes in the MSigDB database32. Nine of the top 1**5**  Supplementary table 5
Genes (7): SLC22A8 PIGV XRRA1 SIGIRR PDHA1 TRPC1 SSB

Column: 41598_2018_25357_MOESM4_ESM.xlsx-Pathway_database-Unnamed_1388
Caption: we queried the induced DE genes in the MSigDB database32. Nine of the top 1**5**  Supplementary table 5
Genes (7): TRPC3 PDIA2 PIGY SLC23A1 YAF2 SIGLEC8 SSH1

Column: 41598_2018_25357_MOESM4_ESM.xlsx-Pathway_database-Unnamed_1389
Caption: we queried the induced DE genes in the MSigDB database32. Nine of the top 1**5**  Supplementary table 5
Genes (7): YBX2 SIK1 TRPC4 SSH2 SLC23A2 PIKFYVE PDIA3

Column: 41598_2018_25357_MOESM4_ESM.xlsx-Pathway_database-Unnamed_1390
Caption: we queried the induced DE genes in the MSigDB database32. Nine of the top 1**5**  Supplementary table 5
Genes (7): TRPC5 YEATS4 ST3GAL6 PITPNM3 SLC24A1 SIK2 PDIA4

Column: 41598_2018_25357_MOESM4_ESM.xlsx-Pathway_database-Unnamed_1391
Caption: we queried the induced DE genes in the MSigDB database32. Nine of the top 1**5**  Supplementary table 5
Genes (7): PDIA5 PKD1 SLC25A11 ST8SIA2 ZBED1 SIRPB1 TRPC6

Column: 41598_2018_25357_MOESM4_ESM.xlsx-Pathway_database-Unnamed_1392
Caption: we queried the induced DE genes in the MSigDB database32. Nine of the top 1**5**  Supplementary table 5
Genes (7): ZBTB16 PDIA6 PKD1L1 SLC25A13 SIRPG ST8SIA3 TRPM1

Column: 41598_2018_25357_MOESM4_ESM.xlsx-Pathway_database-Unnamed_1393
Caption: we queried the induced DE genes in the MSigDB database32. Nine of the top 1**5**  Supplementary table 5
Genes (7): SLC25A14 SIT1 TRPM2 ST8SIA4 PKD2 ZBTB22 PDK1

Column: 41598_2018_25357_MOESM4_ESM.xlsx-Pathway_database-Unnamed_1394
Caption: we queried the induced DE genes in the MSigDB database32. Nine of the top 1**5**  Supplementary table 5
Genes (7): SLC25A15 TRPV1 PKD2L2 PDK3 STAT1 ZBTB32 SKAP1

Column: 41598_2018_25357_MOESM4_ESM.xlsx-Pathway_database-Unnamed_1395
Caption: we queried the induced DE genes in the MSigDB database32. Nine of the top 1**5**  Supplementary table 5
Genes (7): TRPV2 STAT2 PDK4 SKAP2 PKDREJ SLC25A17 ZBTB33

Column: 41598_2018_25357_MOESM4_ESM.xlsx-Pathway_database-Unnamed_1396
Caption: we queried the induced DE genes in the MSigDB database32. Nine of the top 1**5**  Supplementary table 5
Genes (7): ZBTB38 SKIL PKHD1 PDLIM5 STAT3 TRPV4 SLC25A3

Column: 41598_2018_25357_MOESM4_ESM.xlsx-Pathway_database-Unnamed_1397
Caption: we queried the induced DE genes in the MSigDB database32. Nine of the top 1**5**  Supplementary table 5
Genes (7): TRPV5 SLA2 SLC25A4 STK10 ZBTB6 PDPK1 PKP2

Column: 41598_2018_25357_MOESM4_ESM.xlsx-Pathway_database-Unnamed_1398
Caption: we queried the induced DE genes in the MSigDB database32. Nine of the top 1**5**  Supplementary table 5
Genes (7): SLC25A5 STK11 TRPV6 PKP4 SLC20A1 ZCRB1 PDXK

Column: 41598_2018_25357_MOESM4_ESM.xlsx-Pathway_database-Unnamed_1399
Caption: we queried the induced DE genes in the MSigDB database32. Nine of the top 1**5**  Supplementary table 5
Genes (7): STK16 SLC25A6 PDZD2 TSHR ZFHX3 SLC35B2 PLA2G4C

Column: 41598_2018_25357_MOESM4_ESM.xlsx-Pathway_database-Unnamed_1400
Caption: we queried the induced DE genes in the MSigDB database32. Nine of the top 1**5**  Supplementary table 5
Genes (7): TSPAN13 SLC26A1 PLA2R1 STK17A ZBTB14 NHERF4 SLC44A2

Column: 41598_2018_25357_MOESM4_ESM.xlsx-Pathway_database-Unnamed_1401
Caption: we queried the induced DE genes in the MSigDB database32. Nine of the top 1**5**  Supplementary table 5
Genes (7): PEG10 ZHX1 SLC26A2 TSPAN15 SMAD1 STK17B PLAUR

Column: 41598_2018_25357_MOESM4_ESM.xlsx-Pathway_database-Unnamed_1402
Caption: we queried the induced DE genes in the MSigDB database32. Nine of the top 1**5**  Supplementary table 5
Genes (7): PLCE1 WHR1 SMAD2 TSPAN31 SLC26A4 GATB ZHX2

Column: 41598_2018_25357_MOESM4_ESM.xlsx-Pathway_database-Unnamed_1403
Caption: we queried the induced DE genes in the MSigDB database32. Nine of the top 1**5**  Supplementary table 5
Genes (7): SLC28A1 ZHX3 SMAD3 PLD1 STK3 PEX1 TSPAN4

Column: 41598_2018_25357_MOESM4_ESM.xlsx-Pathway_database-Unnamed_1404
Caption: we queried the induced DE genes in the MSigDB database32. Nine of the top 1**5**  Supplementary table 5
Genes (7): PEX10 SMAD4 SLC28A2 ZIC1 PLD2 TSPAN7 STK36

Column: 41598_2018_25357_MOESM4_ESM.xlsx-Pathway_database-Unnamed_1405
Caption: we queried the induced DE genes in the MSigDB database32. Nine of the top 1**5**  Supplementary table 5
Genes (7): ZMAT5 SLC29A1 TSPAN9 PLEKHB1 PEX11A STK38 SMAD5

Column: 41598_2018_25357_MOESM4_ESM.xlsx-Pathway_database-Unnamed_1406
Caption: we queried the induced DE genes in the MSigDB database32. Nine of the top 1**5**  Supplementary table 5
Genes (6): SLC29A2 PLP2 TYRO3 ZMIZ2 STK38L PEX11B

Column: 41598_2018_25357_MOESM4_ESM.xlsx-Pathway_database-Unnamed_1407
Caption: we queried the induced DE genes in the MSigDB database32. Nine of the top 1**5**  Supplementary table 5
Genes (7): PEX12 SLC2A2 PLSCR1 TYROBP SMAD7 STK4 ZMYND11

Column: 41598_2018_25357_MOESM4_ESM.xlsx-Pathway_database-Unnamed_1408
Caption: we queried the induced DE genes in the MSigDB database32. Nine of the top 1**5**  Supplementary table 5
Genes (7): UNC93A STRADA ZNF146 PEX13 SMC1A PLXNA3 SLC2A4

Column: 41598_2018_25357_MOESM4_ESM.xlsx-Pathway_database-Unnamed_1409
Caption: we queried the induced DE genes in the MSigDB database32. Nine of the top 1**5**  Supplementary table 5
Genes (7): UPK1A STRADB PEX14 SMC3 SLC2A8 ZNF148 PMEL

Column: 41598_2018_25357_MOESM4_ESM.xlsx-Pathway_database-Unnamed_1410
Caption: we queried the induced DE genes in the MSigDB database32. Nine of the top 1**5**  Supplementary table 5
Genes (7): ZNF219 SLC30A3 UPK2 PEX16 STT3A PMPCA SMPD1

Column: 41598_2018_25357_MOESM4_ESM.xlsx-Pathway_database-Unnamed_1411
Caption: we queried the induced DE genes in the MSigDB database32. Nine of the top 1**5**  Supplementary table 5
Genes (7): SMURF1 PEX19 PNN UTRN ZNF22 SLC30A5 STT3B

Column: 41598_2018_25357_MOESM4_ESM.xlsx-Pathway_database-Unnamed_1412
Caption: we queried the induced DE genes in the MSigDB database32. Nine of the top 1**5**  Supplementary table 5
Genes (7): VAMP1 PNPLA3 PEX2 SNX6 SLC31A1 ZBTB18 STUB1

Column: 41598_2018_25357_MOESM4_ESM.xlsx-Pathway_database-Unnamed_1413
Caption: we queried the induced DE genes in the MSigDB database32. Nine of the top 1**5**  Supplementary table 5
Genes (7): PNPLA8 PEX26 SUB1 SLC31A2 VAMP2 SOCS1 ZPR1

Column: 41598_2018_25357_MOESM4_ESM.xlsx-Pathway_database-Unnamed_1414
Caption: we queried the induced DE genes in the MSigDB database32. Nine of the top 1**5**  Supplementary table 5
Genes (7): PEX3 SOCS2 SLC33A1 VAMP5 SUFU PODXL ZNF274

Column: 41598_2018_25357_MOESM4_ESM.xlsx-Pathway_database-Unnamed_1415
Caption: we queried the induced DE genes in the MSigDB database32. Nine of the top 1**5**  Supplementary table 5
Genes (7): SOCS3 PEX6 SLC34A1 VAPA ZNF281 SUMO1 PODXL2

Column: 41598_2018_25357_MOESM4_ESM.xlsx-Pathway_database-Unnamed_1416
Caption: we queried the induced DE genes in the MSigDB database32. Nine of the top 1**5**  Supplementary table 5
Genes (7): NOAZFP SOCS5 SUPT16H SLC34A2 VCL PEX7 POLA1

Column: 41598_2018_25357_MOESM4_ESM.xlsx-Pathway_database-Unnamed_1417
Caption: we queried the induced DE genes in the MSigDB database32. Nine of the top 1**5**  Supplementary table 5
Genes (7): POLR2M PFDN5 SOCS6 SLC34A3 SUPT3H ZNF346 VIPR1

Column: 41598_2018_25357_MOESM4_ESM.xlsx-Pathway_database-Unnamed_1418
Caption: we queried the induced DE genes in the MSigDB database32. Nine of the top 1**5**  Supplementary table 5
Genes (7): ZNF350 SUPT4H1 PFKFB1 SLC35A1 VIPR2 SOD1 POMT1

Column: 41598_2018_25357_MOESM4_ESM.xlsx-Pathway_database-Unnamed_1419
Caption: we queried the induced DE genes in the MSigDB database32. Nine of the top 1**5**  Supplementary table 5
Genes (7): PFKL SUPT5H SORBS1 VLDLR PLPP1 ZNF367 SLC38A3

Column: 41598_2018_25357_MOESM4_ESM.xlsx-Pathway_database-Unnamed_1420
Caption: we queried the induced DE genes in the MSigDB database32. Nine of the top 1**5**  Supplementary table 5
Genes (7): PFKM SLC39A1 VSIG2 PLPP2 SOS1 ZNF395 SUPV3L1

Column: 41598_2018_25357_MOESM4_ESM.xlsx-Pathway_database-Unnamed_1421
Caption: we queried the induced DE genes in the MSigDB database32. Nine of the top 1**5**  Supplementary table 5
Genes (7): ZNF396 SOST SYCP1 PGAP1 WNK4 SLC39A2 PPOX

Column: 41598_2018_25357_MOESM4_ESM.xlsx-Pathway_database-Unnamed_1422
Caption: we queried the induced DE genes in the MSigDB database32. Nine of the top 1**5**  Supplementary table 5
Genes (7): SYNCRIP SLC3A1 PPP2R5C SPG7 ZNF423 CPQ XCR1

Column: 41598_2018_25357_MOESM4_ESM.xlsx-Pathway_database-Unnamed_1423
Caption: we queried the induced DE genes in the MSigDB database32. Nine of the top 1**5**  Supplementary table 5
Genes (7): SYVN1 XPR1 PPT1 ZNF43 SPHK1 SLC40A1 PGS1

Column: 41598_2018_25357_MOESM4_ESM.xlsx-Pathway_database-Unnamed_1424
Caption: we queried the induced DE genes in the MSigDB database32. Nine of the top 1**5**  Supplementary table 5
Genes (6): SPRED1 ZNF506 SLC43A1 TADA2A PHB1 YKT6

Column: 41598_2018_25357_MOESM4_ESM.xlsx-Pathway_database-Unnamed_1425
Caption: we queried the induced DE genes in the MSigDB database32. Nine of the top 1**5**  Supplementary table 5
Genes (7): ZNF638 ZACN PHB2 SPRED2 PRAF2 SLC44A1 TADA3

Column: 41598_2018_25357_MOESM4_ESM.xlsx-Pathway_database-Unnamed_1426
Caption: we queried the induced DE genes in the MSigDB database32. Nine of the top 1**5**  Supplementary table 5
Genes (7): ZAP70 JADE1 SQSTM1 PREX1 SLC44A2 TAF1 ZNF675

Column: 41598_2018_25357_MOESM4_ESM.xlsx-Pathway_database-Unnamed_1427
Caption: we queried the induced DE genes in the MSigDB database32. Nine of the top 1**5**  Supplementary table 5
Genes (7): SLC46A1 PHKA2 ZNF85 TAF1A ZYX PRICKLE1 SRC

Column: 41598_2018_25357_MOESM4_ESM.xlsx-Pathway_database-Unnamed_1428
Caption: we queried the induced DE genes in the MSigDB database32. Nine of the top 1**5**  Supplementary table 5
Genes (6): PRKAR2A ZRANB1 SLC4A1 TAF1C PHPT1 SRF

Column: 41598_2018_25357_MOESM4_ESM.xlsx-Pathway_database-Unnamed_1429
Caption: we queried the induced DE genes in the MSigDB database32. Nine of the top 1**5**  Supplementary table 5
Genes (6): SRI PRKCB ZRANB2 PHTF2 SLC4A11 TAF1L

Column: 41598_2018_25357_MOESM4_ESM.xlsx-Pathway_database-Unnamed_1430
Caption: we queried the induced DE genes in the MSigDB database32. Nine of the top 1**5**  Supplementary table 5
Genes (6): TAF2 SLC4A3 ZRSR2 PRKCZ PHYH SRP72

Column: 41598_2018_25357_MOESM4_ESM.xlsx-Pathway_database-Unnamed_1431
Caption: we queried the induced DE genes in the MSigDB database32. Nine of the top 1**5**  Supplementary table 5
Genes (6): PHYHIPL TAF5 PRKD1 SLC4A4 ZW10 SRPK1

Column: 41598_2018_25357_MOESM4_ESM.xlsx-Pathway_database-Unnamed_1432
Caption: we queried the induced DE genes in the MSigDB database32. Nine of the top 1**5**  Supplementary table 5
Genes (5): PI4KA TAF5L SRPK2 PRLHR SLC5A1

Column: 41598_2018_25357_MOESM4_ESM.xlsx-Pathway_database-Unnamed_1433
Caption: we queried the induced DE genes in the MSigDB database32. Nine of the top 1**5**  Supplementary table 5
Genes (5): PRMT8 TAF6L SST PI4KB SLC5A2

Column: 41598_2018_25357_MOESM4_ESM.xlsx-Pathway_database-Unnamed_1434
Caption: we queried the induced DE genes in the MSigDB database32. Nine of the top 1**5**  Supplementary table 5
Genes (5): PICK1 PRNP TAF8 SSTR1 SLC5A3

Column: 41598_2018_25357_MOESM4_ESM.xlsx-Pathway_database-Unnamed_1435
Caption: we queried the induced DE genes in the MSigDB database32. Nine of the top 1**5**  Supplementary table 5
Genes (5): PROCR PIGA SSTR2 SLC5A5 TAF9

Column: 41598_2018_25357_MOESM4_ESM.xlsx-Pathway_database-Unnamed_1436
Caption: we queried the induced DE genes in the MSigDB database32. Nine of the top 1**5**  Supplementary table 5
Genes (5): SLC5A6 TAOK3 PROM1 SSTR3 PIGB

Column: 41598_2018_25357_MOESM4_ESM.xlsx-Pathway_database-Unnamed_1437
Caption: we queried the induced DE genes in the MSigDB database32. Nine of the top 1**5**  Supplementary table 5
Genes (5): PRPH2 PIGC SLC5A7 TARBP1 SSTR4

Column: 41598_2018_25357_MOESM4_ESM.xlsx-Pathway_database-Unnamed_1438
Caption: we queried the induced DE genes in the MSigDB database32. Nine of the top 1**5**  Supplementary table 5
Genes (5): PIGF PRRG1 TARBP2 SLC6A2 SSTR5

Column: 41598_2018_25357_MOESM4_ESM.xlsx-Pathway_database-Unnamed_1439
Caption: we queried the induced DE genes in the MSigDB database32. Nine of the top 1**5**  Supplementary table 5
Genes (5): SLC6A4 PRRG2 TARDBP PIGG STAM

Column: 41598_2018_25357_MOESM4_ESM.xlsx-Pathway_database-Unnamed_1440
Caption: we queried the induced DE genes in the MSigDB database32. Nine of the top 1**5**  Supplementary table 5
Genes (5): STAMBP SLC6A7 TBP PIGH PRSS21

Column: 41598_2018_25357_MOESM4_ESM.xlsx-Pathway_database-Unnamed_1441
Caption: we queried the induced DE genes in the MSigDB database32. Nine of the top 1**5**  Supplementary table 5
Genes (5): SLC6A9 PRSS8 STAP1 FYRD1 PIGK

Column: 41598_2018_25357_MOESM4_ESM.xlsx-Pathway_database-Unnamed_1442
Caption: we queried the induced DE genes in the MSigDB database32. Nine of the top 1**5**  Supplementary table 5
Genes (5): TBX10 STAT1 PIGO PSAP SLC7A1

Column: 41598_2018_25357_MOESM4_ESM.xlsx-Pathway_database-Unnamed_1443
Caption: we queried the induced DE genes in the MSigDB database32. Nine of the top 1**5**  Supplementary table 5
Genes (5): TBX19 PSCA STAT2 SLC7A11 PIGS

Column: 41598_2018_25357_MOESM4_ESM.xlsx-Pathway_database-Unnamed_1444
Caption: we queried the induced DE genes in the MSigDB database32. Nine of the top 1**5**  Supplementary table 5
Genes (5): PIGT SLC7A2 TBX2 PSEN1 STAT3

Column: 41598_2018_25357_MOESM4_ESM.xlsx-Pathway_database-Unnamed_1445
Caption: we queried the induced DE genes in the MSigDB database32. Nine of the top 1**5**  Supplementary table 5
Genes (5): TBX21 STAT4 PSEN2 PIGU SLC7A4

Column: 41598_2018_25357_MOESM4_ESM.xlsx-Pathway_database-Unnamed_1446
Caption: we queried the induced DE genes in the MSigDB database32. Nine of the top 1**5**  Supplementary table 5
Genes (5): SLC7A6 STAT5A PIGV TBX22 PSENEN

Column: 41598_2018_25357_MOESM4_ESM.xlsx-Pathway_database-Unnamed_1447
Caption: we queried the induced DE genes in the MSigDB database32. Nine of the top 1**5**  Supplementary table 5
Genes (5): PSMG1 SLC7A7 STAT5B TBX3 PIGY

Column: 41598_2018_25357_MOESM4_ESM.xlsx-Pathway_database-Unnamed_1448
Caption: we queried the induced DE genes in the MSigDB database32. Nine of the top 1**5**  Supplementary table 5
Genes (5): STAT6 SLC7A8 PTAFR PIGZ TBX5

Column: 41598_2018_25357_MOESM4_ESM.xlsx-Pathway_database-Unnamed_1449
Caption: we queried the induced DE genes in the MSigDB database32. Nine of the top 1**5**  Supplementary table 5
Genes (5): STC1 TCEAL1 SLC7A9 PTCH1 PIK3R1

Column: 41598_2018_25357_MOESM4_ESM.xlsx-Pathway_database-Unnamed_1450
Caption: we queried the induced DE genes in the MSigDB database32. Nine of the top 1**5**  Supplementary table 5
Genes (5): STC2 PTCH2 ELOC SLC8A1 PIM1

Column: 41598_2018_25357_MOESM4_ESM.xlsx-Pathway_database-Unnamed_1451
Caption: we queried the induced DE genes in the MSigDB database32. Nine of the top 1**5**  Supplementary table 5
Genes (5): SLC9A1 STK17A ELOB PIN4 PTGER1

Column: 41598_2018_25357_MOESM4_ESM.xlsx-Pathway_database-Unnamed_1452
Caption: we queried the induced DE genes in the MSigDB database32. Nine of the top 1**5**  Supplementary table 5
Genes (5): PTGER2 SLC9A2 ELOA PINK1 STK17B

Column: 41598_2018_25357_MOESM4_ESM.xlsx-Pathway_database-Unnamed_1453
Caption: we queried the induced DE genes in the MSigDB database32. Nine of the top 1**5**  Supplementary table 5
Genes (5): ELOA2 PTGER3 STK24 SLC9A5 PIPOX

Column: 41598_2018_25357_MOESM4_ESM.xlsx-Pathway_database-Unnamed_1454
Caption: we queried the induced DE genes in the MSigDB database32. Nine of the top 1**5**  Supplementary table 5
Genes (5): SLC9A6 STK25 TCERG1 PITPNC1 PTGER4

Column: 41598_2018_25357_MOESM4_ESM.xlsx-Pathway_database-Unnamed_1455
Caption: we queried the induced DE genes in the MSigDB database32. Nine of the top 1**5**  Supplementary table 5
Genes (5): TCF12 SLC9A7 PITRM1 STK3 PTGFR

Column: 41598_2018_25357_MOESM4_ESM.xlsx-Pathway_database-Unnamed_1456
Caption: we queried the induced DE genes in the MSigDB database32. Nine of the top 1**5**  Supplementary table 5
Genes (5): PKD2 TCF15 STK38 SLCO1B1 PTGIR

Column: 41598_2018_25357_MOESM4_ESM.xlsx-Pathway_database-Unnamed_1457
Caption: we queried the induced DE genes in the MSigDB database32. Nine of the top 1**5**  Supplementary table 5
Genes (5): PTH1R TCF19 PKHD1 SLCO1B3 STK38L

Column: 41598_2018_25357_MOESM4_ESM.xlsx-Pathway_database-Unnamed_1458
Caption: we queried the induced DE genes in the MSigDB database32. Nine of the top 1**5**  Supplementary table 5
Genes (5): PTH2R STK4 TCF25 SLCO2A1 PKM

Column: 41598_2018_25357_MOESM4_ESM.xlsx-Pathway_database-Unnamed_1459
Caption: we queried the induced DE genes in the MSigDB database32. Nine of the top 1**5**  Supplementary table 5
Genes (5): SLMAP PKMYT1 PTK7 TCF3 STMN1

Column: 41598_2018_25357_MOESM4_ESM.xlsx-Pathway_database-Unnamed_1460
Caption: we queried the induced DE genes in the MSigDB database32. Nine of the top 1**5**  Supplementary table 5
Genes (5): PKN3 TCF4 PTPN5 STRN4 SLN

Column: 41598_2018_25357_MOESM4_ESM.xlsx-Pathway_database-Unnamed_1461
Caption: we queried the induced DE genes in the MSigDB database32. Nine of the top 1**5**  Supplementary table 5
Genes (5): TCF7 SMO PLA2G2A PTPN6 STUB1

Column: 41598_2018_25357_MOESM4_ESM.xlsx-Pathway_database-Unnamed_1462
Caption: we queried the induced DE genes in the MSigDB database32. Nine of the top 1**5**  Supplementary table 5
Genes (5): TCF7L2 SMPD2 STX2 PLA2G4B PTPRA

Column: 41598_2018_25357_MOESM4_ESM.xlsx-Pathway_database-Unnamed_1463
Caption: we queried the induced DE genes in the MSigDB database32. Nine of the top 1**5**  Supplementary table 5
Genes (5): PLA2G4C PTPRB SNTB1 STYXL1 TCFL5

Column: 41598_2018_25357_MOESM4_ESM.xlsx-Pathway_database-Unnamed_1464
Caption: we queried the induced DE genes in the MSigDB database32. Nine of the top 1**5**  Supplementary table 5
Genes (5): TDG SNTB2 PTPRC SUFU PLCB1

Column: 41598_2018_25357_MOESM4_ESM.xlsx-Pathway_database-Unnamed_1465
Caption: we queried the induced DE genes in the MSigDB database32. Nine of the top 1**5**  Supplementary table 5
Genes (5): TAAR1 SNTG1 CRIPTO PLCD1 PTPRCAP

Column: 41598_2018_25357_MOESM4_ESM.xlsx-Pathway_database-Unnamed_1466
Caption: we queried the induced DE genes in the MSigDB database32. Nine of the top 1**5**  Supplementary table 5
Genes (5): PLCE1 TAAR5 TEAD4 SNTG2 PTPRD

Column: 41598_2018_25357_MOESM4_ESM.xlsx-Pathway_database-Unnamed_1467
Caption: we queried the induced DE genes in the MSigDB database32. Nine of the top 1**5**  Supplementary table 5
Genes (5): PTPRF TAAR6 TEP1 SNUPN PLCG1

Column: 41598_2018_25357_MOESM4_ESM.xlsx-Pathway_database-Unnamed_1468
Caption: we queried the induced DE genes in the MSigDB database32. Nine of the top 1**5**  Supplementary table 5
Genes (5): PTPRG SORBS1 PLCH1 TERF2 TAAR8

Column: 41598_2018_25357_MOESM4_ESM.xlsx-Pathway_database-Unnamed_1469
Caption: we queried the induced DE genes in the MSigDB database32. Nine of the top 1**5**  Supplementary table 5
Genes (5): PTPRH SORBS3 TERF2IP PLD1 TAAR9

Column: 41598_2018_25357_MOESM4_ESM.xlsx-Pathway_database-Unnamed_1470
Caption: we queried the induced DE genes in the MSigDB database32. Nine of the top 1**5**  Supplementary table 5
Genes (5): PTPRJ SORL1 TAB1 PLEKHF2 TERT

Column: 41598_2018_25357_MOESM4_ESM.xlsx-Pathway_database-Unnamed_1471
Caption: we queried the induced DE genes in the MSigDB database32. Nine of the top 1**5**  Supplementary table 5
Genes (5): SPAG9 PLEKHH2 TESK2 TAB2 PTPRK

Column: 41598_2018_25357_MOESM4_ESM.xlsx-Pathway_database-Unnamed_1472
Caption: we queried the induced DE genes in the MSigDB database32. Nine of the top 1**5**  Supplementary table 5
Genes (5): PLIN2 TFAM PTPRM SPCS1 TAC3
